Paper: PMC7695388
Gene lists read by software from the paper's tables and supplementary files (Rummagene). Names were converted to human gene symbols, whatever the organism studied; row order is not kept.

Column: aging-12-202176-s002..docx-0-Symbol; aging-12-202176-s002..docx-3-Symbol
Caption: expressing genes including 691 downregulated and 752 upregulated genes with more than 1.3-fold change (**Supplementary Table 1**)
Genes (42): FBXO5 RPL7L1 EGR1 LAPTM4A TFPI2 TGM2 CLDN5 TSPAN13 ERH LIPG CXCL8 SLC25A24 CDCA7 DTL RAI14 RCN3 MGAT1 FBXW11 TSR2 TSPYL1 CENPM UNG SHLD2 UHRF1 PEG10 CASP3 RCN1 SELENOT ANGPT2 KRAS GABBR2 ISG20 ATP2C1 PTX3 C4orf46 RNPS1 C2CD2 SNRPA1 HOXA9 ADD3 CTHRC1 RNF20

Column: aging-12-202176-s002..docx-1-Symbol
Caption: expressing genes including 691 downregulated and 752 upregulated genes with more than 1.3-fold change (**Supplementary Table 1**)
Genes (36): POLA1 PRPS2 TTC19 PHGDH NRGN FEN1 TSPAN13 ELP6 VPS36 MCM4 POLQ HMGB2 CCNC STAG2 PDGFRL HELLS RRM2 BECN1 MAD2L1BP PLK4 HAT1 CXCL8 GATC TTF2 CAMK2N1 MCM10 HDHD5 RAD51AP1 SENP2 EXO1 CDCA5 MCM2 BCL2L2 VRK1 SMARCC1 AURKB

Column: aging-12-202176-s002..docx-2-Symbol
Caption: expressing genes including 691 downregulated and 752 upregulated genes with more than 1.3-fold change (**Supplementary Table 1**)
Genes (39): TMEM230 CENPM HAT1 CKAP2L COX17 ADCY3 KIF11 CCNC RPL36A SAT1 LIPG FBXO5 PDCD6IP ATAD2 BIRC5 PAQR4 NASP GALC ELP6 PSMC3IP GINS2 QSOX2 PARP4 CDC7 NECTIN3 KPNA3 SENP2 CCNH PHF19 RFC5 NUP43 FST BIVM TGM2 PRPS2 CPOX KIFC1 API5 H4C3

Column: aging-12-202176-s002..docx-4-Symbol
Caption: expressing genes including 691 downregulated and 752 upregulated genes with more than 1.3-fold change (**Supplementary Table 1**)
Genes (41): SLC30A5 BIVM TIMP2 HK2 ZDHHC14 DSCC1 CENPW PIGW PIMREG PCGF6 LANCL1 UTP15 CENPU BCCIP MAD2L1BP ENTPD7 ASF1B PDE1C TMSB15A EMG1 CCNA1 RPS7 ATP1B1 TK1 MCM10 CCNE2 MRPS9 MT1X ELMOD1 EWSR1 MCM6 FAM117B CENPE PRPF38A PKMYT1 GNG11 KIF11 DUT PSMC3IP PIGN SHISA2

Column: aging-12-202176-s002..docx-5-Symbol
Caption: expressing genes including 691 downregulated and 752 upregulated genes with more than 1.3-fold change (**Supplementary Table 1**)
Genes (38): MAD2L2 GFPT1 RAD54L TSNAX KLHL5 FABP5 FAM120AOS MCM7 P3H3 CCDC34 PDE12 SCD PNMA2 NR2F1 SSU72 SNRPC SPC24 DFFB CHAF1B MKRN2 GINM1 SMC2 SLFN11 IER3 USP1 TRIP13 MIS18A YES1 TMEM218 BRI3BP RPS7 CERS6 DCAF8 SLC25A15 PAK1IP1 PSMG1 TAF5 ISCA1

Column: aging-12-202176-s002..docx-6-Symbol
Caption: expressing genes including 691 downregulated and 752 upregulated genes with more than 1.3-fold change (**Supplementary Table 1**)
Genes (41): CXCL6 CSRP2 MARCKSL1 IDH2 CBX5 LYRM7 SLC2A4RG BCCIP HNRNPH3 NUDT11 UBE2T UQCRC2 CIDEA UBTD1 MOSMO KMT5A GFPT1 FEN1 DHCR24 GXYLT1 AKR1A1 RBBP8 KIF15 ZUP1 PHF10 WDR5 AFG3L2 PI4K2B FAM120AOS MCM3 GPR180 HK2 IL33R MRPL10 UBR7 NUCLEOLIN PCLAF ING3 MAD2L1 CDCA8 GTF3A

Column: aging-12-202176-s002..docx-7-Symbol
Caption: expressing genes including 691 downregulated and 752 upregulated genes with more than 1.3-fold change (**Supplementary Table 1**)
Genes (41): VPS33A MYO1B CENPF DUT RMI1 LIN9 DEPDC1B NUS1 TUBA3D SLC33A1 MTUS1 EIF2S2 AKR1A1 FANCB PSMC3IP MELK SCARA3 NOP56 RBM17 UBP1 ERCC6L DLGAP5 NMT1 MTAP CCNA2 ATP1B1 DDIAS CTCFL HNRNPH3 STC1 CDK2 RRM1 HPSE CSTF3 UNKL PCCB CFAP20 FANCL TMEM158 SAPCD2 PNPT1

Column: aging-12-202176-s002..docx-8-Symbol
Caption: expressing genes including 691 downregulated and 752 upregulated genes with more than 1.3-fold change (**Supplementary Table 1**)
Genes (76): LANCL1 C2CD2 CLEC11A TAGLN3 MEMO1 ZNF512 BRK1 SRSF6 IL33R CHST7 RFC3 PIM3 POLR3K DCK PRIM1 TYMS BAZ1B ISG20L2 FOCAD CAD E2F2 TXNDC12 CCDC34 B4GALT6 MAP2K4 CENPE SPAG1 LMNB1 HNRNPA1 LCLAT1 SUPT16H MRPS18C PMM2 FAR1 FST UBE2Z SMC2 DLGAP5 GPAA1 CENPM LLGL1 SCARF2 MSH6 DSN1 TRIM24 ANGPT2 ZDHHC6 NUDT11 CDC25A CBFB INSIG1 TINF2 KIAA1191 CDC45 TSNAX CLPTM1L KATNBL1 SAPCD2 PGF ZWINT CCNE1 LYAR MELK SLC43A3 HJURP ARMC1 RCN1 NTSR1 PLCL1 ILF3 ZBTB2 TMEM97 TCF3 SNRNP27 CCL23 CMTM8

Column: aging-12-202176-s002..docx-9-Symbol
Caption: expressing genes including 691 downregulated and 752 upregulated genes with more than 1.3-fold change (**Supplementary Table 1**)
Genes (42): SACK1D NTM SACM1L PNRC2 TMPO CSNK1E NDUFA5 PABPN1 HMGB2 EEF1AKMT3 FOXM1 HMGXB4 CDK4 CCP110 ZNF22 QTRT1 GTPBP3 PLCL1 HSPA5 RBM28 SAAL1 KIF20B DLG4 DMAC1 AURKA ORC6 FANCI ANKRD28 SLC25A32 RNF7 MIS18BP1 NCAPG2 MCM8 MCM5 TTPAL CPNE1 TMEM54 L3HYPDH HELLS MND1 PARP1 RAB38

Column: aging-12-202176-s002..docx-10-Symbol
Caption: expressing genes including 691 downregulated and 752 upregulated genes with more than 1.3-fold change (**Supplementary Table 1**)
Genes (42): GMNN GNL3 CMTM6 CNPY2 ARPC5L LARP1B HNRNPR SNRNP48 ERCC1 SLC35G1 SLF2 TPGS2 CTCFL ANLN PPP1CB HNRNPC CCL14 NEMP1 PSMD7 POLA2 SNRPF SLC7A2 MAD2L1 AGPAT2 SLC39A14 ATF5 EXOSC2 RPS6KB2 LCLAT1 BUB1B YRDC FGFRL1 FERMT3 DHRS11 TPP2 KIF20A NUP43 SQLE RPGR CELF1 CHAC2 MDK

Column: aging-12-202176-s002..docx-11-Symbol
Caption: expressing genes including 691 downregulated and 752 upregulated genes with more than 1.3-fold change (**Supplementary Table 1**)
Genes (42): AGFG1 SIRT6 PHLDB2 PRPF31 RPL6 ALG10B DAZAP1 DDX21 TIMELESS PRPF19 CUL2 SKA3 ASNS CEP55 POMT2 NCAPD3 PSIP1 EYA3 CDCA4 HLX ILF3 FDPS FANCE CCDC86 PAICS USP13 FANCB FAM216A IMPA2 CCNH BLM ELOVL4 ADAM19 MDC1 NEMP1 ELP6 PRC1 RUVBL1 IL27RA KIAA1191 BRCA1 MT1G

Column: aging-12-202176-s002..docx-12-Symbol
Caption: expressing genes including 691 downregulated and 752 upregulated genes with more than 1.3-fold change (**Supplementary Table 1**)
Genes (38): ANP32A ATAD3A RMI1 EXTL3 FHL1 MAP6D1 TIMM21 SPOPL RANBP1 POR SHCBP1 NDUFA10 BRCA1 FAM219A CSE1L SMARCB1 SNRPC CELF1 ESCO2 PHF5A DUS1L PI4K2B LYSMD2 ZFP91 SLC27A3 CBX1 LSM12 CCDC74B CRELD1 MBTPS1 DAZAP2 PREX1 CENPA HNRNPM CENPL ARHGAP23 CCDC14 PFAS

Column: aging-12-202176-s002..docx-13-Symbol
Caption: expressing genes including 691 downregulated and 752 upregulated genes with more than 1.3-fold change (**Supplementary Table 1**)
Genes (36): HNRNPR WDHD1 MARS2 CHST1 DNA2 LAMB2 MSH2 HPDL DENND11 KNSTRN UBL4A TIPIN HNRNPH1 GAR1 ICMT ALDH1B1 CENPN CCDC18 DKC1 GTSE1 RHOBTB1 ZC3H7A CCNE1 WDFY1 ODF2 IDI1 DFFA TOP2A LRRC58 POLR3H STK11 BRIX1 KIF14 RPS15 LRRC8D AMD1

Column: aging-12-202176-s002..docx-14-Symbol
Caption: expressing genes including 691 downregulated and 752 upregulated genes with more than 1.3-fold change (**Supplementary Table 1**)
Genes (43): TRMT6 NEMP1 USP13 UBE2C PDCD2 ABCC5 PEG10 RFC3 EIF4EBP1 DUSP5 SERBP1 NUP188 FOXM1 AIF1L FECH RBBP9 YTHDF1 UBE2N TFPI CACHD1 SIVA1 LSM3 LRRFIP2 HNRNPAB RNF126 HMGN2 SOCS1 SLF2 SPDL1 FERMT3 LRR1 CXXC5 UBE2Q1 CNPY2 CBR3 MED4 C18orf54 ST3GAL4 MAFF METTL22 CPAP XPR1 MTHFD2

Column: aging-12-202176-s002..docx-15-Symbol
Caption: expressing genes including 691 downregulated and 752 upregulated genes with more than 1.3-fold change (**Supplementary Table 1**)
Genes (44): GPN2 ENC1 DDX3Y RAMAC HAUS8 FAM50A NRBP2 FBXO22 MTSS1 CRYZL1 HEMK2 ITGB4 CXCL16 UQCC1 ATP8B1 IRF9 LCMT1 GTF2H5 MEIS2 SPATS2 TFG NME6 MYOF LETMD1 DBNDD2 NFE2L3 EBNA1BP2 RMI2 YIF1A ING4 NPRL2 KDELR3 ASCC3 CYB5R3 UBE2D4 PHYH APOL3 CAMK2G NSMCE1 C1QTNF6 CFH BBS7 SUPT3H SULT1A3

Column: aging-12-202176-s002..docx-16-Symbol
Caption: expressing genes including 691 downregulated and 752 upregulated genes with more than 1.3-fold change (**Supplementary Table 1**)
Genes (44): RPS6KA3 FERMT2 SPATS2 IDE WASHC3 CASP4 ARIH1 SULT1A3 EVA1C IGFBP6 EPCAM STX4 TRIM6 MPZL2 ABI3 ELAPOR2 PLEKHA1 ARMCX6 SNU13 VPS26C TACSTD2 PARD6A COL5A2 TMEM175 TNFSF4 PIAS2 CCRL2 NYNRIN ZBTB45 NT5C2 RBM33 ZYX SMARCA1 BPHL ERRFI1 TAOK2 ADAMTS1 PLEC RAC1 P4HA1 ACIN1 COL4A1 ZNF827 NIPAL3

Column: aging-12-202176-s002..docx-17-Symbol
Caption: expressing genes including 691 downregulated and 752 upregulated genes with more than 1.3-fold change (**Supplementary Table 1**)
Genes (41): GAS6 FILIP1L ALG13 TMEM47 CLIC4 ID2 FNDC3A DNAJB4 DDIT4 GSTO1 SPACA6 PTGER4 DGKA GBE1 GRB14 CCDC190 FOXO3 KYAT3 PSMC4 APOBEC3F OMA1 CASP6 RAP1GDS1 TRAK1 WSB1 PTGS2 ZNF562 ECI1 C1orf50 SULT1A4 ANXA1 VEPH1 PGLS TMEM14C PAM EZR TOR1AIP2 DGCR6 LGALS8 PIP4K2C KLF4

Column: aging-12-202176-s002..docx-18-Symbol
Caption: expressing genes including 691 downregulated and 752 upregulated genes with more than 1.3-fold change (**Supplementary Table 1**)
Genes (28): CAPN2 PLK2 IL6 DIO2 FBXW7 CUEDC2 DECR1 MED7 KLHL28 AKIP1 SNRPN ITSN1 GLTP CRIP2 TMEM141 TNFSF18 CAST IFI44 GPHRB COL3A1 ANAPC16 RASSF7 SLC41A3 NAPRT LMNA DENND1A FLOT2 TPM2

Column: aging-12-202176-s002..docx-19-Symbol
Caption: expressing genes including 691 downregulated and 752 upregulated genes with more than 1.3-fold change (**Supplementary Table 1**)
Genes (35): RHOC STARD8 AKAP13 UGP2 GIMAP7 UBXN1 SPRY2 DNAJB4 POLR3G ISCU CSNK1D RGS5 RHOB PINK1 CPNE8 CHMP5 ENKD1 GABARAPL1 RUFY3 SCAND1 GIMAP6 MRS2 MTMR14 NMT2 RNF38 SH3D19 BBS2 MRPS31 IDS NINJ1 UBR2 DSTN PPM1D ITGB5 PNKD

Column: aging-12-202176-s002..docx-20-Symbol
Caption: expressing genes including 691 downregulated and 752 upregulated genes with more than 1.3-fold change (**Supplementary Table 1**)
Genes (41): FEZ1 BCL2L13 SLC8B1 SPATA7 C6orf120 PPP3CC TANK EXOC4 GPER1 ALB PLEKHA5 JPT1 HCFC1R1 STOM GSTO1 NHERF2 GULP1 ETFB C3orf52 SEL1L3 TOP6BL TLR1 PPHLN1 CHMP2B MCRIP1 ZNF317 MED7 CREB5 FLNC PDCD1LG2 NRXN3 SULT1A3 TPM2 ZSWIM6 FAM50B RAP1GDS1 ADAMTSL1 HMGCL CDC42BPA NADSYN1 TGFBR2

Column: aging-12-202176-s002..docx-21-Symbol
Caption: expressing genes including 691 downregulated and 752 upregulated genes with more than 1.3-fold change (**Supplementary Table 1**)
Genes (44): ISCU PPM1F PDLIM7 ADGRL4 MECOM HTATIP2 PRKAB2 ZNF329 WSB2 PROS1 IRF2BPL NDUFA3 HSDL2 NCEH1 NMT2 RPS23 KRT80 ARHGAP22 EZR PPIC BAMBI S100A11 BCLAF1 TM6SF1 CXorf38 SETD4 GSTK1 LPCAT2 LNPEP AKIP1 MKKS MMRN2 SH3BGRL FNDC3B TCAIM ZNF256 ZNFX1 BCAP29 CDC42EP5 DCTN2 DIXDC1 SPSB3 SOWAHC PLGRKT

Column: aging-12-202176-s002..docx-22-Symbol
Caption: expressing genes including 691 downregulated and 752 upregulated genes with more than 1.3-fold change (**Supplementary Table 1**)
Genes (43): SCRIB ABLIM1 EOGT CTC1 SLC25A4 SLC2A1 WASHC1 H2AC19 ILK TMEM217 LYPD1 MGARP SPOCD1 ANKRA2 TGFBR2 TRAF3IP2 YPEL5 NQO1 RPL28 CCDC91 NHLRC3 SULF2 PTGFRN VPS50 AKR1C4 DSTN TMEM171 PICK1 DAW1 MRPS33 LPAR6 IFT74 TRIP6 PTPRG SUGCT ELMO1 PPCS CD47 ECHDC2 PTHLH ABHD12 SERPINB1 IDS

Column: aging-12-202176-s002..docx-23-Symbol
Caption: expressing genes including 691 downregulated and 752 upregulated genes with more than 1.3-fold change (**Supplementary Table 1**)
Genes (39): GIMAP1 ITGA3 NUAK1 CPQ EOGT HOXB8 MCTP1 CYBA YIPF1 LRSAM1 CALD1 RGMB TMEM144 IL13RA1 SLC35D2 CTSO SERINC3 RALGAPA1 TNFRSF10B NT5E CRYZ FSTL1 SPATA2L MVP RGS5 KATNIP GLIPR2 GNB1L PPA2 RTL8B ATXN1 SPATA18 CCDC9B NLRX1 IL1A SPTAN1 OXLD1 SGK3 MYADM

Column: aging-12-202176-s002..docx-24-Symbol
Caption: expressing genes including 691 downregulated and 752 upregulated genes with more than 1.3-fold change (**Supplementary Table 1**)
Genes (39): DEF8 NDP MSRB3 HSCB FZD6 PGM2L1 ZNF274 COMMD6 FNDC3A TLR4 PNN MANSC1 VPS28 KRT15 PHLDB1 ZSWIM4 RNASEH2C RAB32 PLPP3 PON2 CREBZF STXBP2 ELMOD2 CFI TAX1BP1 HTRA1 CD9 SNCG INF2 GADD45A HBQ1 AGL SYNC COL17A1 AOPEP PLAT CPPED1 RAB29 NAPEPLD

Column: aging-12-202176-s002..docx-25-Symbol
Caption: expressing genes including 691 downregulated and 752 upregulated genes with more than 1.3-fold change (**Supplementary Table 1**)
Genes (39): NEK6 OCIAD2 FAM24B SIPA1 DUSP1 UGP2 SMIM19 CD109 ARMCX1 NUAK1 FNDC4 IL32 GARRE1 SULF2 DUSP3 PODXL ACKR3 LRP10 VPS41 ST3GAL6 LPP IFT43 RXRB NEXN NTPCR NLGN1 LRRC17 TMEM128 USP36 BTN2A1 ATP11C IQCK SS18 EFNB2 HERPUD2 HSPA12B PSMF1 MYL9 FNDC3B

Column: aging-12-202176-s002..docx-26-Symbol
Caption: expressing genes including 691 downregulated and 752 upregulated genes with more than 1.3-fold change (**Supplementary Table 1**)
Genes (45): DIAPH2 CSNK1D NDN METTL25 TPK1 CCDC51 ATG12 ACOT13 TPRG1L SLC38A9 COL5A1 PGS1 LDOC1 SLC25A4 PALLD MYO6 PLXNB2 PPIC DHRS3 LIMS2 TST IDNK CHMP2A CCDC178 ASAP2 HSPA4L TAP1 TSPYL5 SLC16A5 FBXL2 CDH13 RSU1 TEAD4 RILPL1 CFLAR VCL FAT1 RTL8C ART4 TEK MYL9 SMARCA1 TMBIM1 CRBN NDRG1

Column: aging-12-202176-s002..docx-27-Symbol
Caption: expressing genes including 691 downregulated and 752 upregulated genes with more than 1.3-fold change (**Supplementary Table 1**)
Genes (40): AHNAK2 ACVRL1 LMNA CFH GADD45A GASK1B SLC40A1 NCEH1 RTL8A ECH1 POLD4 MPZL2 FAM162A OCIAD2 FCHO2 DNASE1L1 POLR3GL RRM2B XPC ANGPTL4 WLS CRBN CAPRIN1 TPK1 LY96 NNMT ARMCX1 FHIP2A F11R ITGAV DBNDD1 ANXA4 P4HA2 CES2 ZNF185 FAS ITM2A KITLG FILIP1L SAMSN1

Column: aging-12-202176-s002..docx-28-Symbol
Caption: expressing genes including 691 downregulated and 752 upregulated genes with more than 1.3-fold change (**Supplementary Table 1**)
Genes (40): EPCAM AHNAK2 NEDD9 DUSP23 SULF1 ABLIM1 SAMSN1 GSDMC CDK6 CHTOP DGKA CCL2 RRM2B CYSTM1 MRPS33 EPAS1 MPZL2 PLAU CHMP4A CLIC3 H2AC18 CD99L2 SLC41A3 BCLAF1 MX1 SEMA3A MGARP RGCC IL10RB OPTN RNASE1 GRN PLD3 RNASET2 DRAM1 SULT1A4 CNN2 VAMP8 TSPAN9 CALCRL

Column: aging-12-202176-s002..docx-29-Symbol
Caption: expressing genes including 691 downregulated and 752 upregulated genes with more than 1.3-fold change (**Supplementary Table 1**)
Genes (42): SAMD9 SPATA7 LGALS3 P4HA2 TEK ISG15 H2AC18 CCDC106 TP53I3 MTMR11 HES4 LYPD1 TRPT1 CABYR PRICKLE1 PIP5K1C PPP1R13L SQOR GASK1B IDS CCDC85A KITLG TIGAR KLF2 ICA1 THBD RND3 NID2 MAP1LC3A NTN4 FLRT2 H2BC12 RRAS ANXA2R GBP3 SP110 COX7A1 IGFBP7 FILIP1L PALMD OPN3 IPO11

Column: aging-12-202176-s002..docx-30-Symbol
Caption: expressing genes including 691 downregulated and 752 upregulated genes with more than 1.3-fold change (**Supplementary Table 1**)
Genes (39): IL7R ZMAT3 WLS TAGLN MSRB2 UBE2L6 ITM2A RNASE1 SORBS2 ABI3BP LAMC2 ZNF419 GLS CALD1 TPM1 SP110 PDGFC TERF1 CMBL H2AJ RECK FLRT3 CCDC92 ICA1 CCM2L PCDH17 HES2 BLVRB SESN1 MGP N4BP2L2 NTN4 TCIM RRAGB ATOSB GDF6 PHLDA3 HSPB8 CCND2

Column: aging-12-202176-s002..docx-31-Symbol
Caption: expressing genes including 691 downregulated and 752 upregulated genes with more than 1.3-fold change (**Supplementary Table 1**)
Genes (35): GBP2 TBC1D2 EMCN MGP NMRK1 UBR4 WLS PLSCR4 KRT19 CALD1 HEY2 AKR1C3 PLAC8 IFI27 GBP1 PAPPA SP110 CDKN1A CYFIP2 KRT7 MPZL2 ANXA3 TAGLN ACTA2 TSPAN8 MALL RECK ADIRF C19orf33 CDH11 ELAPOR1 SLC40A1 DBNDD1 COL8A1 ATP6V0A1
